Source: Rummagene, which extracts columns of genes from supplementary tables. Genes are given as human symbols even where the study used another organism, and not in the table's order.

Genes (6): CISH SOCS1 SOCS2 SOCS3 SOCS5 SOCS6
Column: v1.xml-Table_2-Gene

Paper: PMC4385752
